Paper: PMC9539282
Gene lists read by software from the paper's tables and supplementary files (Rummagene). Names were converted to human gene symbols, whatever the organism studied; row order is not kept.

Column: JMV-9999-0-s001.xlsx-S4_Relations-Supplementary_Table_4_Gene-phenotype_relations_identified_in_the_literature-based_pathway_analysis; JMV-9999-0-s001.xlsx-S4_Relations-Unnamed_6
Genes (57): ACE, ACE2, AGER, ALB, ALOX5, BDNF, BECN1, CALCA, CASP1, CCL11, CD14, CD40, CD40LG, CDKN1A, CSF1, CSF3, CXCL12, DUSP1, EFNA1, EHMT2, EPO, F2, FAS, FNDC5, GFAP, GRP, HMOX1, HPSE, HSPA1A, HSPA5, IFNG, IL10, IL18, IL1A, IL1B, IL1RN, IL2, IL33, IL4, IL6, LAMP1, LEP, LGALS3, NFE2L2, PDCD1, PLAT, PYCARD, RIPK1, S100B, SERPINE1, SIRT1, STAT1, TGFB1, TNF, TP53, TTR, VIP
